Gene lists read by software from the paper's tables and supplementary files (Rummagene). Names were converted to human gene symbols, whatever the organism studied; row order is not kept.

Genes (17): MMP19, TIMP2, MMP7, MMP16, TIMP1, MMP1, MMP9, MMP2, MMP15, MMP14, A2M, MMP25, MMP12, MME, MMP23B, MMP3, MMP11
Column: eplasty18e01.nxml--Unnamed_0
Caption: The predominant trend was upregulation, where 9 of the 13 MMPs were consistently upregulated (**Table 1**)  Differentially regulated matrix metalloproteinases and their inhibitors using genome-wide transcription profile of scar biopsies with or without 14-day compression treatment*Metallo-proteases/inhibitor typeMMEMMP1MMP2MMP3MMP7MMP9MMP11MMP12MMP14MMP15MMP16MMP19MMP23BMMP25TIMP1TIMP2A2M

Paper: PMC5765626
